Paper: PMC13750208
Source: Rummagene, which extracts columns of genes from supplementary tables. Genes are given as human symbols even where the study used another organism, and not in the table's order.

Column: v1.xml-Table_2-Gene_Symbol; jmsacl-39-1-zrn0dg78-s001.xlsx-S10_TWAS-Gene_Symbol
Genes (11): PPIC AKR1C2 CAMK2D LIPA STEAP4 SYNM ACOT1 ALDH1A1 DAG1 ALDH2 TSC22D4

Column: jmsacl-39-1-zrn0dg78-s001.xlsx-S1_DEPs-Necrotic_vs_Healthy
Genes (603): MDH1 SORBS1 ECHDC1 NIPSNAP3A ALDH3A2 PPIF C8A FETUB PCCA ALDH18A1 RIDA NFYC HADH AKR1C2 QSOX1 SORBS2 PAF1 TIMP3 LSP1 SIRT3 SDHB NR2C2AP ITGA7 ACAA2 MMP7 IFI16 ACTA2 ARRB1 KANK2 INPP5D BPI ANGPTL4 DLAT TXNDC5 AK3 ANGPTL2 RAB27A F9 CAMK2B THEMIS2 ELMO1 LYVE1 UBE2D3 SVEP1 ANXA3 COL4A1 CD93 GAS6 MAPK14 APOBEC3A_B KCNAB2 CD209 DBT SLC25A4 AAK1 COL14A1 CHL1 TMEM109 SIAE STMN1 ADH1B MYO1C AZU1 COMT SMCHD1 GCDH AGPAT2 ATP1A1 CD36 PDHA1 ARAP1 PAK2 CNDP1 ASPH PRKCD CLEC11A CCN5 LYZ FH PIK3CD NDUFA9 NDUFS8 FNDC1 EIF4E3 ETFA DECR1 AP1G2 ACSL1 LSM5 PON3 BDH2 PLOD1 TIMP1 OGFR ACACB INHBC FKBP7 NAXE NASP RETSAT CMA1 KRT86 KTN1 LIPA FKBP2 IGFBP5 SRGN AOC3 CHST15 ATP5F1C STK10 PCCB SLC25A3 TGM2 ISYNA1 PROC NDUFV2 CPSF1 ECHS1 FMOD IL1RN ARPC1A NPL CPM IDH3A PADI4 S100A13 ALDH2 LAMA4 ERAP1 ALDH1L2 NIF3L1 ASS1 NDUFA2 PMPCA ALPL ISLR HK3 C5 LRRC59 ERLIN2 DNPEP KANK4 AKAP13 MAN1A1 TPSAB1 CS NDUFA10 TIGAR SASH3 CPB2 CTSH PADI2 RNASE4 HCK PLIN4 GPNMB MMP2 GNPTG FERMT2 PSMB9 RRAS2 IDH1 NCAM1 LBP MLKL ECI1 PDPR RAC2 UBE2Z SSC5D BIN2 SRPX2 PTGES3 DYSF INHBA FHL1 MAP2K3 CPT2 PODXL CEPT1 PDHX MAGOH CDH15 EPB41L3 PTPRE ARSB AK2 ATP5MF GRIP2 EPHX1 COL10A1 OAT HSPH1 LRPPRC UBE2D1 AAGAB S100P IGFALS CAVIN2 OLFM4 ICAM3 BCAT1 GPLD1 CEACAM1 ATP6AP1 MYO1F ALDH1B1 AK4 ME3 ACOT7 COX6C GM2A PGM2 CCL18 LAMA5 SELENBP1 CHI3L1 GNG12 ECM2 OMD ADIPOQ ANP32B SERPINB10 NDUFS7 SUCLG1 CMBL IVD PTPN6 ACADS STXBP2 MRC2 ALDH4A1 LSS ADIRF ME1 GPD1 EHD1 LRP1 ARHGAP4 CNP RPLP0 SERPINA5 MMRN2 STT3A MANF IAH1 HS1BP3 APOE QPCT PARVG CTSF WASHC3 ZKSCAN8 MAP1S VKORC1L1 TUBB3 CETP MPO IL18 ERGIC1 GSTM2 HSPA12A SLC25A24 F5 ACBD6 PCK2 ABHD5 FAH CDA RERE TECR DOP1B TREM2 ITGAM GBE1 ALDH9A1 RCC2 EPX ETFDH CADM1 NIPSNAP1 ITGB2 ELOC TLN2 ENO3 NADK ISG15 PLBD1 STK24 COL11A1 ECI2 CALD1 C8G MCM2 GCA ECM1 PPIC VCL MPST B4GALT1 BPNT1 ACACA VPS13A ARHGAP45 ITGA1 CAMP STAB1 PURA HSDL2 GALK1 ITGAX AFM ANP32E SNRPD1 FERMT3 SRPRA OXCT1 NCF4 CES1 AMPD3 TBC1D2B NDUFA13 MZB1 ACO2 CFHR4 GPS1 CLU ALDH6A1 POGLUT3 SLC2A3 CYBB LAMB1 ITGA6 ABHD10 APOF HNMT LRPAP1 ADAM12 MBP LCN2 CACNA1G BPHL PTPRA CD84 SCRN2 SEPTIN10 SRXN1 IGFBP1 FLII MMUT COQ8A ADGRL4 ALDH1A1 CILP MANBA NDUFS6 PDHB FLYWCH1 SLC25A1 RTN3 IGFBP3 RFTN1 UGT2A3 ARHGAP30 IFIT1 DLD ECRG4 BCAM SULF1 MACROH2A2 ATP6AP2 ACSF2 CRLF3 ERLEC1 RPS25 RNASE3 LRCH4 JAML QPRT HDHD2 THBS1 C1S CHD4 COQ6 LACRT HIBADH POLR2H GNPDA1 HADHA CHURC1 RTN4 EIF3D ADISSP NDUFS2 ITM2B ENPP1 IDH3B CDKN2A RPL8 PRXL2A XRN2 CALR MAOA RPL5 MCEE F7 PCSK5 LSM3 PLCB2 OLFML2B NDRG2 RPL13 LSM12 COLEC11 AAMDC TLR2 PLAA STK4 DDAH2 SKAP2 MYDGF MRC1 EFTUD2 NAPRT FCGRT PPCS ST13 MMP8 FAM20C CRAT CTSL EDIL3 ALDH1A3 DEFA1 NID2 SORT1 LCN1 HTRA3 GGT5 HMOX2 SYK LIMA1 APOL1 ADA2 THBS2 LAMB2 LAMA3 IFIT3 GK PC TWSG1 CSRP1 DIAPH1 RBBP4 ATPAF1 NCF1 MMP9 PBDC1 TSKU BMP1 PAM PAPOLA OGDH PCDH12 PLAT CRP MMAB ACY1 CTNNA1 THBS3 ACAT1 RAB11B PTPRJ SV2C S100A12 APOBR MCCC2 OAF INHBB AKAP12 BST1 SCIN MGST3 ALOX5 RPS10 SARS2 GLG1 NAMPT TIPE2 POSTN NDUFV1 DAG1 RBM8A RPL6 APEH CZIB FEN1 NDUFA7 PRG4 BCAT2 ARL6IP5 ADD3 UBR4 CRTAC1 GOT1 MYO1G ALAD FGD3 FABP4 SHBG ALDH7A1 SAMM50 TINAGL1 NDUFA11 MNDA LTF PLIN2 ACAD8 CBX3 SFXN3 NUP98 APCS VWA8 GCLM TXNRD2 MMP1 CA3 GOLM1 PIP FGFR1 CSTF2 AKR1C3 TRIP12 SLC25A13 STEAP4 GOLT1B RETN NCF2 S100A8 MICAL1 LILRB5 C8B LECT2 DKK3 CACNA2D1 ARG1 FGR RPS11 LPA AIFM1 GMFG CYTH1 PDLIM5 OPA1 PAK1 MXRA5 TP53I3 NDUFA8 FBLN5 OSCAR UNC13D ACOT1 CAMK2D PROS1 CCDC80 COMP RBP7 CD163 SERPINA10 COPE ACO1 ARRB2 KYAT3 MME MTCH2 HACL2 MCAM MCCC1 TSC22D4 PROZ ELANE SERPINE1 SERPINE2 ENPEP TPD52 ECH1 STXBP1 IDH3G PMPCB TMT1A LASP1 PRTN3 GLOD4 SNTB2 IL4I1 SUMF2 SAMD9 C4A MMP19 ARF5 C4BPB PLIN1

Column: jmsacl-39-1-zrn0dg78-s001.xlsx-S1_DEPs-Sclerotic_vs_Healthy
Genes (234): KANK2 OLFM4 KYAT3 SSC5D ASPN MCCC1 CTSL NDUFV1 SPTB ADIPOQ MME MAP1S CYP27A1 CA3 METRNL PCSK5 SYK PSMA7 GSTM2 MMP1 PSAP APOBR PROZ HNMT RRAS2 SORBS1 PCCA HK3 COX6C OAS3 ADAM12 AZU1 MMP19 KRT86 S100A9 FGL2 CD82 RCC2 NCEH1 ENPP1 LYZ ADD3 ALDH1A3 AK3 MNDA FHL1 COQ8A HSDL2 SORBS2 ITGA7 IFIH1 THBS2 MMAB MPO CD209 APOH PPA2 HADH CCN5 SERPINE2 SYNM POSTN VKORC1L1 SERPINB10 PARVA POGLUT3 ANK1 BPHL UFC1 SLC25A1 ITGAL ITGAM PSMB9 PC KANK4 ITGA1 ECHDC1 MXRA5 NCF1 GPD1 IL18 PRTN3 CALB2 TLN2 STEAP4 ACOT1 ARHGAP45 ABHD5 GCDH RNASE3 EPHX1 MCAM BDH2 SASH3 SERPINE1 SRXN1 PRXL2A CACNA2D1 EHHADH PLIN1 CDKN2A RBP7 HIBCH FERMT3 CMPK2 CPB2 NDRG2 ECI2 MAOA ACSF2 CCDC80 LIPA IL4I1 IFIT1 ADH1B S100P RAB27A IFI30 ASS1 CTSH SKAP2 SQSTM1 OAS2 AKR1C2 KIAA1958 LILRB5 CHI3L1 ADIRF MICAL1 LSM5 SELENBP1 NDUFS5 ALDH4A1 KCNAB2 ENPEP LYVE1 EPX SCRN2 PRKCD RETSAT PTPN6 PLIN2 NDUFA8 ECI1 ATP6AP2 FERMT2 MYO1F CCL18 STK4 ACADS CDA INHBA ACACA PLAT ALDH6A1 TIMP3 ADA2 ALAD HTRA3 CHL1 PCCB ITGAX GALK1 LSM3 OXCT1 ITGB2 MYO1C TNS1 ALDH7A1 COL11A1 THBS3 GRIP2 HSPA12A PLIN4 ALDH1B1 COPS5 AK4 LSS ACY1 ACACB BCAT2 AGPAT2 CAPG MCCC2 MRC1 TREM2 OAF CAVIN2 AKAP12 GK SULF1 ARRB2 PTPRE PODXL ATP6AP1 PLBD1 IL1RN ABHD10 NCAM1 FAH SNTB2 ARAP1 PALM SLC2A3 ACOT7 ITGA6 ME1 IFI16 HIBADH STXBP1 GM2A TIMP1 SAMD9 LSP1 IFI44 AKR1C3 NCF2 ECH1 LILRB4 TMT1A COQ6 AOC3 TIPRL ME3 TSKU PADI2 NCF4 APOBEC3A_B ISG15 HBG2 GPNMB THEMIS2 ETFDH FGR

Column: jmsacl-39-1-zrn0dg78-s001.xlsx-S2_all_result_eqtlgen-ukb-number_of_gene_19; jmsacl-39-1-zrn0dg78-s001.xlsx-S3_all_result_eqtlgen-finn-number_of_gene_19
Genes (19): GOLM1 STEAP4 ACADS LIPA SYNM ALDH2 CRLF3 MDH1 GCA ALDH1A1 AKR1C2 S100A12 DAG1 TSC22D4 HSPH1 ACOT1 CAMK2D GALK1 ALDH7A1

Column: jmsacl-39-1-zrn0dg78-s001.xlsx-S4_all_result_GETxblood-ukb-number_of_gene_12
Genes (12): S100A12 GALK1 AKR1C2 SYNM GOLM1 LIPA ALDH7A1 STEAP4 ALDH2 ACOT1 ALDH1A1 CRLF3

Column: jmsacl-39-1-zrn0dg78-s001.xlsx-S5_all_result_GETxblood-finn-Unnamed_0
Genes (11): GOLM1 ACOT1 GALK1 ALDH1A1 S100A12 CRLF3 SYNM LIPA ALDH2 STEAP4 AKR1C2

Column: jmsacl-39-1-zrn0dg78-s001.xlsx-S6_all_result_GETxBone-ukb-number_of_gene_9; jmsacl-39-1-zrn0dg78-s001.xlsx-S7_all_result_GETxBone-finn-number_of_gene_9
Genes (9): ACADS AKR1C2 LIPA ACOT1 PPIC GOLM1 TSC22D4 SYNM ALDH7A1

Column: jmsacl-39-1-zrn0dg78-s001.xlsx-S8_Significant_result_in_blood-gene
Genes (10): ALDH1A1 CAMK2D DAG1 STEAP4 ALDH2 TSC22D4 ACOT1 AKR1C2 LIPA SYNM

Column: jmsacl-39-1-zrn0dg78-s001.xlsx-S11_cell-cell_communication-pathway_name_1
Genes (15): SEMA3F ADGRE5 CD46 NCAM1 TNFSF12 CD99 TIGIT NAMPT THBS1 MIF SPP1 IBSP PTN ITGB2 FN1

Column: jmsacl-39-1-zrn0dg78-s001.xlsx-S12_top10_maker_genes-gene
Genes (186): CCL5 FGFBP2 HBB SLC9B2 S100A12 ACAP1 KLRB1 C1QA KRT86 AIF1 EGFL7 GZMB CD8A KLRD1 RAMP2 FCGR2A VPREB3 IBSP LEPR ASPM CD3G SPOCK2 MSR1 HPGDS MS4A7 NKG7 AK5 SPARCL1 MNDA CD69 GZMH SPIB IL4I1 BCL2A1 CD96 COL6A3 FGF7 NCR3 FCER1G CALCRL TCL1A BGN TNFRSF18 CST7 PLAUR HBM HLA-DRA PRF1 MXRA8 MS4A1 STMN1 HLA-DQB1 FXYD7 IL1B CTSG RGS5 LTB LYZ HBD MS4A4A FCN1 SIGLEC15 CPE CD79A ADGRL4 SCN1B TYROBP TPSB2 NOTCH3 RBP7 HSPA1B MKI67 TNFRSF17 RCN3 BANK1 CPA3 CXCL12 LY9 AFF3 MYL9 COL6A1 CKB PCLAF TPSAB1 GZMA EMCN CSF1R CD2 HLA-DQA1 C1QB S100A9 SPINK2 SLC4A1 C1QC SLC18A2 MMP9 MZB1 CDH11 TUBA4A HPGD LILRA4 CCL4L2 IFNG GZMM HBA1 CD163 AHSP COXFA4L2 NR2F2 LST1 CD83 ARPP21 DUSP2 MS4A2 HBA2 GZMK SLC38A1 LUM PLEK IRF4 S100A8 TNFRSF11A JCHAIN OMD TNFRSF13C BACH2 COL14A1 SERPINF1 MT1F ALAS2 CLEC11A CD79B MT1E KIT TAGLN FCRL5 APOBEC3G XCL1 IRF8 CFD GNLY PCOLCE GGT5 TYMS TOP2A CENPF JSRP1 TINAGL1 RRM2 ACP5 BIRC5 GNG11 IFI27 RARRES2 ACSM3 TNC SPI1 RHEX AEBP1 MT1X ACTA2 TM4SF1 PLD4 RCSD1 COL5A2 DCN C1S CD3D C1R CCL4 IL7R GATA2 DERL3 CA1 IL3RA SNCA TPX2 MCAM CXCR6 TOX2 NCAM1 IL32 CD52 CD3E RORA ATP6V0D2
